Paper: PMC12214995
Gene lists read by software from the paper's tables and supplementary files (Rummagene). Names were converted to human gene symbols, whatever the organism studied; row order is not kept.

Column: 41598_2025_Article_6851.nxml-Table_3-Gene_related
Genes (24): DLG2, ZCCHC8, LYST, DEPDC5, TRB, TPK1, TARS3, PECR, PDK4, NRXN1, CLASP2, COL4A3, MAP2K5, ZNF26, NCOA3, GLT8D2, ATP8B1, CEP57L1, CBY1, PEG10, IMMP2L, PLXNA4, SGCE, PDSS2

Column: 41598_2025_Article_6851.nxml-Table_4-Gene_related; 41598_2025_6851_MOESM2_ESM.docx-0-Gene_related
Genes (5): DEPDC5, NCOA3, CEP57L1, TPK1, PLXNA4
